Paper: PMC5980251
Gene lists read by software from the paper's tables and supplementary files (Rummagene). Names were converted to human gene symbols, whatever the organism studied; row order is not kept.

Column: ECE3-8-4743-s009.docx-0-AGL
Caption: analyzed for variation with environmental composition at three buffer zones around hives (500, 3,000, **1**)  Click here for additional data file
Genes (7): LDLRAP1, RGL1, ERBB2, IGL, ADAR, TXNDC15, ALDH3A2
